Paper: PMC7398186
Gene lists read by software from the paper's tables and supplementary files (Rummagene). Names were converted to human gene symbols, whatever the organism studied; row order is not kept.

Column: 12967_2020_Article_2463.nxml--GeneSymbol
Caption: 1**3**  The real hub genes in the co-expression and PPI networksTLR8PTENIFNAR1CCR7IL7RSLAMF1TIMP2CANT1PAK1ATG7NCF4ITGAMWASMYD88MAPK1FGR
Genes (16): PTEN MYD88 CANT1 WAS ATG7 IL7R CCR7 IFNAR1 TIMP2 NCF4 TLR8 PAK1 ITGAM FGR MAPK1 SLAMF1

Column: 12967_2020_2463_MOESM2_ESM.docx-0-Gene
Caption: study was approved by the ethical committee of Shengjing Hospital, China Medical University (No. **2**)  Additional file 2: Table S1. Sequences of primers used for qPCR. Table S2. Clinical characteristics of validation samples
Genes (17): NCF4 IL7R IFNAR1 FGR PTEN TLR8 SLAMF1 CCR7 MYD88 GAPDH MAPK1 PAK1 WAS ITGAM ATG7 CANT1 TIMP2
